Paper: PMC11481717
Source: Rummagene, which extracts columns of genes from supplementary tables. Genes are given as human symbols even where the study used another organism, and not in the table's order.

Column: 13148_2024_Article_1758.nxml-Table_3-Gene
Genes (5): ADCY7 AHRR LOXL2 PTBP1 SMARCE1
